Paper: PMC5913346
Source: Rummagene, which extracts columns of genes from supplementary tables. Genes are given as human symbols even where the study used another organism, and not in the table's order.

Column: fnins-12-00249.nxml--Molecule
Caption: sphingolipids and their degradation is normally required for many biological processes (Gault et al., 20**1**)  Molecular alterations of sphingolipid metabolism detected in neurodegenerative disordersCERS2CeramidesSPHK1SPHK2SGPL1S1P
Genes (5): CERS2, MBTPS1, SGPL1, SPHK1, SPHK2
